Paper: PMC6444860
Source: Rummagene, which extracts columns of genes from supplementary tables. Genes are given as human symbols even where the study used another organism, and not in the table's order.

Column: 12920_2019_Article_498.nxml--Gene_Symbol; 12920_2019_Article_498.nxml--HGNC_ID
Caption: the preterm labor phenotype, seven of which were DE in the current study (Table **2**)  DE genes simultaneously found in Bukowski et al. [43] and this studyHGNC:991HGNC:1612HGNC:1932HGNC:4603HGNC:4535HGNC:10528HGNC:17027
Genes (7): CXCL2, BCL2A1, SLC16A10, GPR84, CCRL2, CHI3L1, SAMSN1

Column: 12920_2019_498_MOESM5_ESM.xlsx-a_270_severe_preterm_DE_genes-Unnamed_1
Caption: of 270 genes were DE simultaneously according to the 3 methods employed (FDR < 0.0**5**)  Table S4. a. Full list of differentially expressed genes (FDR < 0.05 and absolute logarithm log fold change > 2) detected in the severe preterm vs. term pairwise comparison. b. Subset of DE genes that were also DE between labor and no labor conditions in the literature. c. Full list of differentially expressed genes (FDR < 0.05 and absolute logarithm fold change > 2) detected in the PROM vs. no PROM comparison. d. List of severe preterm DE genes already identified as associated with PTB in available databases. References are indicated in the manuscript. (XLSX 60 kb)
Genes (261): TMEM88, OSM, AIM2, EMB, TYROBP, AIF1, AGTPBP1, CD300LB, CYB5R4, NRN1, MMP25, TNFSF14, PRKCB, TNFRSF9, CYP4F3, FCAR, CYTIP, FBXL13, HK3, RASGRP4, BCL2A1, SLC16A10, ANKRD24, TMEM119, P2RY8, TAGAP, BID, MLKL, RGS3, CCL2, HES1, RGS18, GAPT, NMI, ISG20, PTAFR, VAV1, MMP8, DOCK8, MAP2K6, NLRP12, CEACAM4, LAT2, TESC, ALPP, CR1, EGR3, MCTP1, IRAG2, IL7R, TNFSF13B, EXOC6, IL3RA, CSF3, ACSL1, CHI3L1, HPSE, CSTA, LONRF2, HCK, LTB, G0S2, RHOH, PHACTR1, KCNB1, IL23A, LILRB2, TFEC, PROK2, LRRC25, IL2RA, TLR5, TBXAS1, AP1S2, NCF1, SNX20, BIRC3, C5orf58, FFAR2, CD38, PAPPA2, NR4A2, NFKBID, LMNB1, CES4A, NIBAN1, IGSF6, TMEM45B, S100A9, TREML2, IKZF1, PLXNC1, CCL20, CACNA1E, CXCL3, PLAU, GCA, RTN1, MARCHF1, CD58, PIK3CG, BATF, GSAP, CD36, RND1, PSTPIP1, ELAPOR1, MYO1G, LST1, CASP5, GNG2, TLE2, LRRK2, PIK3AP1, B3GNT5, CA4, CPNE5, GCH1, SERPINB1, DLX5, SPI1, AQP9, SIRPA, SERPINA1, ALOX5, ALPL, KLF2, CXCL2, CX3CR1, CAMK1G, GNA15, CGA, NCF4, IRAG1, LY96, ST8SIA4, PTGER4, CXCL10, RBP7, LCN2, FCGR1A, VNN2, CLEC4E, ARHGAP30, SLAMF7, PARP8, TGFA, SLC43A2, SCARF1, CD69, TASL, VDR, LILRA1, DOCK2, F5, ARHGAP25, PSTPIP2, ITGAM, FCER1G, CD300LF, FPR2, TRAF3IP3, LTF, CFP, HAL, CD300E, RNASE2, MPO, SLAMF1, CORO1A, FYB1, DGAT2, LIN7A, CCR7, CCR5, S1PR5, KCNJ16, NAMPT, TRIM64B, ASGR2, TLR10, IL10RA, PADI2, YPEL4, ANKRD22, ACSL5, LILRB4, FBP1, ICAM3, MYO1F, FPR1, ARRB2, SNX10, ARHGAP15, HLA-F, S100A8, DOK3, MNDA, CD300C, ZNF467, PLEK, ARHGAP9, APOBEC3A, NLRC4, PTPRC, ACCS, SLC24A4, EREG, IL2RG, STEAP1, SNCA, SRGN, KRAS, CCR2, TMEM71, PEAK3, MARCO, DYSF, NR4A3, NAP1L3, CASS4, BTK, GMFG, PADI4, TRPV6, IL1B, WNT1, IL1RN, SLA, GK, SORL1, GPR132, HBEGF, MEFV, FGR, CLEC7A, GPR65, SAMSN1, IL24, PIK3R5, NCF2, LCP2, KLHDC7B, IL10, RNF175, DUSP6, LMTK1, CNTNAP3B, CCRL2, DEFA4, GPR84, SLC2A6, MAMDC2, AOAH, ALAS2, LAMP3, TNFSF15, KYNU, CXCL16, NLRP3, IL18RAP

Column: 12920_2019_498_MOESM5_ESM.xlsx-a_270_severe_preterm_DE_genes-Unnamed_2
Genes (261): MNDA, CA4, IL1RN, OSM, SRGN, P2RY8, MAP2K6, PRKCB, CEACAM4, ARHGAP9, IGSF6, SLAMF1, CD58, DUSP6, LTF, ELAPOR1, CES4A, TRAF3IP3, PIK3R5, GPR132, MCTP1, ITGAM, SORL1, SIRPA, CCL2, GMFG, PAPPA2, LCN2, TNFRSF9, CXCL16, EMB, IL2RG, NCF4, CX3CR1, TNFSF15, HLA-F, CYB5R4, ISG20, NRN1, IL1B, CASP5, NCF2, AGTPBP1, AIF1, MPO, PHACTR1, KLF2, PADI4, CR1, AP1S2, PTPRC, GNG2, IL24, GCH1, NAP1L3, PROK2, ALOX5, SLC2A6, HK3, NLRC4, NLRP3, WNT1, CCL20, HCK, KLHDC7B, HES1, TAGAP, ACSL5, DOK3, CPNE5, TMEM45B, RTN1, LILRA1, ZNF467, GPR84, SAMSN1, HPSE, SLA, IL2RA, MAMDC2, BATF, SLAMF7, BCL2A1, CCR5, NLRP12, IL10RA, ARRB2, TGFA, CD300LB, CNTNAP3B, TRIM64B, LAT2, PLEK, LMTK1, SLC16A10, F5, FYB1, G0S2, CD300C, LTB, DOCK2, ALAS2, LAMP3, CACNA1E, APOBEC3A, AQP9, SNX10, STEAP1, TFEC, RNF175, PARP8, PSTPIP1, GCA, DYSF, TRPV6, C5orf58, GAPT, KRAS, CASS4, TBXAS1, GSAP, ACSL1, KCNJ16, FCER1G, CGA, CCRL2, PLXNC1, FFAR2, MMP25, PLAU, LMNB1, ANKRD22, CD300LF, DEFA4, KCNB1, LILRB4, MARCO, LY96, RGS3, CD38, CFP, ALPL, S1PR5, AIM2, CYTIP, CD36, ARHGAP25, ALPP, NR4A3, LIN7A, CYP4F3, NMI, TESC, TASL, MYO1F, ASGR2, AOAH, CCR7, ANKRD24, FCAR, MMP8, VAV1, ACCS, TLR10, TMEM71, IL10, BIRC3, ARHGAP30, LST1, IRAG1, GPR65, LCP2, LILRB2, IL18RAP, CORO1A, FBP1, PIK3CG, DLX5, TMEM119, CHI3L1, SERPINA1, MEFV, SNCA, PTAFR, IL23A, SNX20, PADI2, ARHGAP15, TLE2, NCF1, SERPINB1, PEAK3, IRAG2, NR4A2, VNN2, SCARF1, HAL, SLC24A4, EXOC6, TMEM88, RND1, BID, CLEC4E, FBXL13, TREML2, NAMPT, EREG, RBP7, IL7R, SLC43A2, LONRF2, KYNU, RASGRP4, BTK, TYROBP, S100A9, ST8SIA4, CCR2, FGR, IL3RA, CAMK1G, FPR1, PCDH20, CD300E, TNFSF14, RNASE2, NFKBID, SPI1, HBEGF, FPR2, MYO1G, YPEL4, B3GNT5, CXCL3, NIBAN1, VDR, CSF3, PTGER4, ICAM3, GNA15, DGAT2, CSTA, PSTPIP2, LRRK2, CLEC7A, RHOH, LRRC25, PIK3AP1, RGS18, CXCL2, IKZF1, S100A8, GK, DOCK8, TNFSF13B, CXCL10, FCGR1A, MLKL, TLR5, CD69, EGR3

Column: 12920_2019_498_MOESM5_ESM.xlsx-b_DE_genes_coincident_wlabor_g-b_Subset_of_DE_genes_that_were_also_DE_between_labor_and_no_labor_conditions_in_the_literature; 12920_2019_498_MOESM5_ESM.xlsx-b_DE_genes_coincident_wlabor_g-Unnamed_1
Genes (58): CXCL3, TNFSF13B, RHOH, PLAU, FCER1G, IL1RN, CCL20, LMNB1, CCR7, SNX10, IL1B, PAPPA2, DOCK8, TAGAP, NAMPT, FPR1, GCA, PTGER4, CHI3L1, PLEK, CCRL2, CXCL2, TMEM71, CYTIP, CD69, KCNJ16, SERPINA1, CCR2, CCR5, APOBEC3A, OSM, MNDA, SAMSN1, CSF3, CX3CR1, DUSP6, PHACTR1, BIRC3, S100A9, FPR2, GNG2, GSAP, BCL2A1, TNFSF14, SRGN, CCL2, PIK3AP1, B3GNT5, AQP9, G0S2, S100A8, HCK, ACSL1, CXCL10, PTPRC, LCP2, EREG, CLEC7A

Column: 12920_2019_498_MOESM5_ESM.xlsx-c_14_PROM_DE_genes-Unnamed_1; 12920_2019_498_MOESM5_ESM.xlsx-c_14_PROM_DE_genes-Unnamed_2
Genes (11): P2RY2, KLK10, CCDC144A, TRPV6, SHISAL2B, KCNJ16, BMP8B, CRCT1, KIRREL3, PLIN1, SLC47A1

Column: 12920_2019_498_MOESM5_ESM.xlsx-d_severe_PTB_DE_genes_in_bibli-d_List_of_DE_genes_already_identified_as_associated_with_PTB_in_the_literature
Genes (145): GCA, TNFSF14, DOCK8, NIBAN1, TAGAP, AOAH, TFEC, CLEC7A, VAV1, PARP8, FGR, MYO1F, KRAS, LMNB1, NLRC4, IL2RA, TNFSF13B, ZNF467, CCL2, OSM, TLR5, SLC24A4, BID, SAMSN1, SPI1, S100A9, HES1, CASP5, BIRC3, MMP8, BATF, PTGER4, CXCL10, SLC43A2, SNCA, IL23A, EREG, SERPINB1, CD300LF, NR4A2, NFKBID, ARRB2, CSF3, RGS3, PTAFR, ITGAM, LRRK2, FPR2, CCR7, GPR84, GSAP, CLEC4E, PROK2, PSTPIP1, TREML2, TMEM88, HK3, DOK3, AP1S2, LAT2, NLRP3, GMFG, NAP1L3, TLR10, BTK, CACNA1E, CCRL2, CYTIP, MARCHF1, G0S2, ARHGAP30, GPR65, IRAG1, PRKCB, MAP2K6, ALPP, SNX10, NLRP12, F5, ICAM3, RGS18, EGR3, CR1, PIK3CG, RASGRP4, DYSF, IL10, PADI2, PLEK, CHI3L1, IRAG2, ARHGAP9, SLC16A10, MARCO, DEFA4, CPNE5, IL1B, AQP9, IL1RN, SIRPA, FPR1, NAMPT, SERPINA1, VDR, TGFA, HCK, CSTA, ANKRD22, GNA15, KCNB1, MYO1G, ACSL1, DGAT2, CX3CR1, CXCL2, AGTPBP1, CA4, TNFSF15, CGA, FFAR2, IL10RA, CXCL3, SLA, IL7R, S100A8, PAPPA2, IL2RG, CXCL16, TASL, RHOH, ALPL, SLAMF1, GK, VNN2, KYNU, CD69, GAPT, CASS4, FCER1G, P2RY8, DOCK2, BCL2A1, HPSE, YPEL4, NCF4

Column: 12920_2019_498_MOESM5_ESM.xlsx-d_severe_PTB_DE_genes_in_bibli-Unnamed_1
Genes (146): ITGAM, CYTIP, VNN2, IL2RA, SAMSN1, DOCK8, CD69, SNCA, SERPINA1, PSTPIP1, IL7R, DGAT2, SLA, KCNB1, RGS3, TMEM88, LRRK2, TREML2, CCRL2, G0S2, CD300LF, DOCK2, NIBAN1, VAV1, HK3, BCL2A1, NR4A2, SLAMF1, HES1, ANKRD22, MAP2K6, PCDH20, PTGER4, IRAG2, SNX10, MARCO, IL1B, CASP5, CCL2, CCR7, MYO1F, CSTA, BID, TNFSF13B, NLRP12, AOAH, PARP8, CPNE5, TASL, PLEK, RGS18, SERPINB1, BATF, P2RY8, TLR10, YPEL4, RASGRP4, S100A9, ACSL1, FPR2, NAMPT, AP1S2, OSM, CASS4, NLRC4, MYO1G, CGA, NFKBID, ICAM3, NCF4, TNFSF14, ARRB2, KRAS, EGR3, SLC43A2, GPR65, CA4, PADI2, AGTPBP1, PRKCB, IRAG1, IL10RA, SPI1, LAT2, KYNU, CLEC4E, GK, GNA15, GSAP, IL2RG, TGFA, SLC24A4, ARHGAP30, PTAFR, HPSE, GAPT, S100A8, AQP9, SIRPA, PROK2, IL23A, CXCL10, MARCHF1, PIK3CG, DYSF, GCA, CACNA1E, F5, CR1, MMP8, LMNB1, FCER1G, PAPPA2, CXCL3, GPR84, IL10, NAP1L3, FFAR2, NLRP3, DOK3, BIRC3, TNFSF15, GMFG, EREG, TFEC, BTK, TAGAP, RHOH, CLEC7A, CXCL2, DEFA4, CSF3, FGR, ARHGAP9, ALPP, CX3CR1, CHI3L1, TLR5, VDR, ALPL, IL1RN, FPR1, CXCL16, HCK, ZNF467, SLC16A10
